Source: Rummagene, which extracts columns of genes from supplementary tables. Genes are given as human symbols even where the study used another organism, and not in the table's order.

Genes (7): DDIT3, EDEM3, EIF2AK3, MAPK8, SHQ1, SIRT7, STAT3
Column: CCS3-18-e12054.nxml-TABLE_1-Molecular_profile

Paper: PMC11647052
